Paper: PMC8497985
Gene lists read by software from the paper's tables and supplementary files (Rummagene). Names were converted to human gene symbols, whatever the organism studied; row order is not kept.

Column: fphys-12-715469.nxml--Unnamed_0
Caption: real-time PCR detection system (Bio-Rad). The primers for real-time PCR analysis were shown in **Table 1**  Primers sequences used in the current studyTNF-αIL-8IL-1βIL-10TLR4MyD88IRAK1TRAF6TAK1NF-κB p65ZO-1OCLNCLDN3SGLT1EAAC1ASCT2B0AT1PepT1CycA
Genes (10): TRAF6 IRAK1 OCLN SLC5A1 IL10 CLDN3 SLC1A5 TLR4 SLC1A1 TJP1
